Paper: PMC7759679
Gene lists read by software from the paper's tables and supplementary files (Rummagene). Names were converted to human gene symbols, whatever the organism studied; row order is not kept.

Column: Table_1.xlsx-Supplementary_Table_1-Supplementary_Table_1_List_of_cancer-relevant_genes_that_were_included_for_comprehensive_genomic_profiling_analysis
Caption: 279 cancer-relevant genes from the two testing centers were included for CGP analysis ( **Supplementary Table 1**)  Click here for additional data file
Genes (35): ATRX, BTK, BLM, AMER1, BRCA2, AXL, CASP8, ARID2, BARD1, ARAF, AURKB, BRAF, BAP1, ATM, ARID5B, BMPR1A, BIRC3, AKT1, AR, BRCA1, BCL2, ALK, AXIN2, AKT2, BRD4, ASXL1, APC, BCR, ATR, ARID1B, AKT3, AURKA, BRIP1, ARID1A, ATF1

Column: Table_1.xlsx-Supplementary_Table_1-Unnamed_1
Caption: 279 cancer-relevant genes from the two testing centers were included for CGP analysis ( **Supplementary Table 1**)  Click here for additional data file
Genes (35): CEBPA, DICER1, EP300, CTCF, CRKL, CDKN2A, CDK12, CXCR4, CTLA4, DAXX, CBL, CCND1, CDC73, CDH1, EPCAM, CDK6, CYLD, CHEK2, CHD4, CDKN1C, CHEK1, CDK4, CUL3, CDKN2B, CDKN1B, CDKN2C, CREBBP, EGFR, CTNNB1, DDR2, CD274, CDK8, DNMT3A, CDKN1A, CCNE1

Column: Table_1.xlsx-Supplementary_Table_1-Unnamed_2
Caption: 279 cancer-relevant genes from the two testing centers were included for CGP analysis ( **Supplementary Table 1**)  Click here for additional data file
Genes (35): ERBB2, FANCL, ERBB3, EPHA2, EWSR1, FOXP1, FGFR1, FLCN, GATA1, FLT1, FGFR3, ERCC3, FBXW7, FANCM, FANCA, ERCC1, FANCG, ERCC2, FANCF, FANCC, FLT3, FAT1, EZH2, FANCD2, FLT4, FGFR4, FGF19, FGFR2, ERCC4, ERCC5, FOXA1, FANCE, EPHA5, ERBB4, EPHA3

Column: Table_1.xlsx-Supplementary_Table_1-Unnamed_3
Caption: 279 cancer-relevant genes from the two testing centers were included for CGP analysis ( **Supplementary Table 1**)  Click here for additional data file
Genes (35): GATA3, IDH2, IL7R, GSTT1, GRM3, IDH1, GATA6, KIT, IKZF1, JUN, JAK1, IGF1R, GNAS, HNF1A, HSD3B1, HLA-A, HRAS, KDM6A, IRF2, GNA11, HNF1B, GATA2, INPP4B, KDR, HDAC2, GATA4, GRIN2A, KDM5A, IGF2, IKBKE, GSTM1, GNAQ, JAK2, KEAP1, JAK3

Column: Table_1.xlsx-Supplementary_Table_1-Unnamed_4
Caption: 279 cancer-relevant genes from the two testing centers were included for CGP analysis ( **Supplementary Table 1**)  Click here for additional data file
Genes (35): MCL1, MYCL, LMO1, MYCN, LZTR1, MAP2K1, MDM2, MRE11, KMT2A, KMT2D, MDM4, MAP2K2, MEN1, MAP2K4, LYN, MET, KMT2C, LRP1B, MPL, MED12, MLH1, MYD88, KRAS, MEF2B, NBN, MYC, MAP3K1, MITF, MUTYH, MSH6, MSH2, MAX, MTOR, MLH3, NCOR1

Column: Table_1.xlsx-Supplementary_Table_1-Unnamed_5
Caption: 279 cancer-relevant genes from the two testing centers were included for CGP analysis ( **Supplementary Table 1**)  Click here for additional data file
Genes (35): PBRM1, PAX5, NOTCH2, PAK3, PIK3R2, NPM1, NF2, PIK3CA, NTRK1, PDK1, PHOX2B, POLD1, PMS1, PDCD1, POLE, PDGFRA, PDCD1LG2, PARP1, PIK3R1, PDGFRB, PALB2, NFKBIA, NTRK3, NRAS, PIK3C3, NKX2-1, NF1, PMS2, NOTCH1, NSD1, NRG1, PARP2, NFE2L2, NOTCH3, PGR

Column: Table_1.xlsx-Supplementary_Table_1-Unnamed_6
Caption: 279 cancer-relevant genes from the two testing centers were included for CGP analysis ( **Supplementary Table 1**)  Click here for additional data file
Genes (35): RARA, QKI, SDHD, RICTOR, SDHB, PRKAR1A, SDHC, SMAD4, RAD50, RAD51, RNF43, SF3B1, RAD51D, RHOA, PRDM1, PTEN, SMAD2, PPP2R1A, PTPRD, RB1, RET, RPTOR, RUNX1T1, PTPN11, ROS1, SDHA, RECQL4, SETD2, RAC1, RAF1, PRKDC, RUNX1, PTCH1, SMAD3, RAD51C

Column: Table_1.xlsx-Supplementary_Table_1-Unnamed_7
Caption: 279 cancer-relevant genes from the two testing centers were included for CGP analysis ( **Supplementary Table 1**)  Click here for additional data file
Genes (33): TERT, TGFBR2, TNFSF11, TSC1, YAP1, VEGFA, SRC, TMPRSS2, WT1, TOP1, WRN, ZNF703, TP53, VHL, TOP2A, TET2, TMEM127, SUFU, TP63, SMARCB1, SMARCA4, STAG2, STAT3, TSC2, ZNF217, SPOP, TNFRSF14, SMO, U2AF1, STK11, SOX2, TSHR, CCN6
